Paper: PMC12453585 (part 1 of 5)
Gene lists read by software from the paper's tables and supplementary files (Rummagene). Names were converted to human gene symbols, whatever the organism studied; row order is not kept.

Column: elife-96713-supp2.xlsx-asplund_data-HGNC_symbol
Genes (266): ARHGAP6, RCBTB1, GDPD1, NEBL, PTGR3, APLNR, BMP6, NR4A3, ROR2, TUBB6, CLCF1, PTGES, ABI3BP, C1QTNF1, SELENOP, FGF7, KCNAB2, GLP1R, MYC, BLTP1, MAMLD1, ARSJ, HMGA1, NCS1, MALL, BTBD8, CBLC, VSTM2L, BMX, MRTO4, CDC20, SLC2A2, GRPEL1, INPP1, SFRP4, S100A6, TMEM237, ZNRF1, PABIR3, CTSF, DKK3, CHST15, CALCA, KBTBD3, NUDT7, ABCC8, HS6ST2, DCN, MGAT4A, OTULINL, NAV3, CD5, NOP16, COMMD9, SH3BGRL, HSPB6, USP43, KCNC1, FBLN1, CDKN1A, CLTRN, NDRG3, TBC1D4, SLC4A8, ATP4A, GCNT4, RASD2, FOSL1, INPP5F, DENND2A, NECAB2, BEST3, AASS, ANXA5, PGCKA1, SERPINF1, PRKN, ENTPD6, SERPINE2, SPON1, IL1R1, ITGBL1, SPARCL1, HHATL, FCN3, TWIST2, KAZN, LIF, APOD, DIXDC1, FXYD2, TUBB4B, ANKRD13A, S100A10, ORC6, FBXL20, PTGER4, PTTG1IP, NUDT12, FGFBP1, SNRNP48, PLA1A, ADRA2C, APC, DNAJB4, SERPINB9, ACADSB, PDE4B, KCNJ16, SPIRE1, ARG2, IL33R, CKAP2, LAMC2, PAQR5, BHMT2, GLB1L2, S100A16, IAPP, NRG1, CST2, BTBD3, MEDAG, KLF12, FST, GREM2, APOLD1, EDNRB, FSTL4, CHRDL1, TMEM158, MMP10, MESD, IL1R2, SGO2, COMP, ARL4C, UNC5D, BCL2L1, PDE1A, AIFM2, DUSP5, FBLN5, RASGRP1, DHFR, BMPR1B, DPYSL3, SCD, ATP6V1A, PRC1, SLC38A5, RAB39A, SOD3, PPP1R1A, IL33, RACGAP1, PID1, CMTM7, LDLRAD3, ACRBP, SFRP1, IL6, SULT2B1, POLD2, GPAM, CCDC86, MIA2, IL22RA1, EPHB2, GPC3, SIRPA, CLMP, FFAR4, MFAP4, BPIFC, SMOC2, SNRPA, OPRD1, IL11, CORO2B, CHL1, CTSV, COG6, TFCP2L1, CTDSPL, FANCI, LAT2, HYKK, ADPGK, BMAL1, GRAMD2B, VASH2, PTPN3, CDK1, NT5E, PTGDS, COTL1, GLRA1, PTX3, SASS6, SYNDIG1, THBS2, PODN, CALY, PBLD, PDGFRA, COBLL1, BAG1, RRAGD, RAB3IP, PIEZO2, CAPN13, ABAT, SRGN, MIS18BP1, TAC1, F10, ERICH5, DACH2, FAM8A1, HCN4, C7, SLC34A2, MPP1, CXCL5, SOX6, IL18R1, MAP2K6, SH2D2A, GRWD1, SCAI, TPX2, FJX1, CMSS1, PUM3, GAD1, TRIQK, LPAR1, ACP2, TNFRSF11A, PPFIBP2, CRH, CHST2, VPS11, DPT, HEXB, HMOX1, NCOA3, PCDHB15, KLHL12, C4orf33, ANKRD50, LYAR, RRP12, CCL22, GAP43, ELN, ITGA11, RRP9, CPXM2, SLC35D3, GNAL, RRS1, SLC22A15, MST1R, GNG7

Column: elife-96713-supp2.xlsx-asplund_data-genes
Genes (266): PPP1R1A, DCN, HS6ST2, ROR2, ITGA11, ARHGAP6, TMEM158, KAZN, MALL, BHMT2, DIXDC1, COG6, APOLD1, HSPB6, IL18R1, FJX1, IL22RA1, INPP5F, SOX6, COMMD9, CCDC86, SLC22A15, IL33, DNAJB4, CMTM7, MEDAG, BMX, SLC38A5, MAP2K6, CDC20, CTSF, LPAR1, PDE4B, SFRP1, RRP12, RRAGD, CLMP, PDGFRA, PTGDS, S100A6, CRH, ITGBL1, GREM2, GRAMD2B, MYC, UNC5D, LIF, SPARCL1, COMP, PUM3, SIRPA, NT5E, RAB3IP, USP43, NUDT7, KCNAB2, ZNRF1, SEPTIN9, MIS18BP1, AIFM2, ATP4A, ADPGK, CKAP2, SERPINF1, NCS1, FGF7, TNFRSF11A, MST1R, CPXM2, PTGER4, FANCI, PODN, TWIST2, MESD, APLNR, FFAR4, FST, LAT2, BLTP1, ELN, FAM8A1, DHFR, PTTG1IP, ERICH5, GCNT4, TRIQK, IAPP, F10, GAD1, CAPN13, GNG7, EPHB2, SLC34A2, SH2D2A, ABCC8, OTULINL, S100A16, SPIRE1, IL1R2, CST2, S100A10, GPC3, MRTO4, CLTRN, IL11, NR4A3, KCNC1, DPT, SPON1, SASS6, TBC1D4, GAP43, VASH2, NUDT12, CDKN1A, SRGN, PCDHB15, RACGAP1, BMP6, TFCP2L1, ABI3BP, NRG1, INPP1, HEXB, PPFIBP2, SELENOP, ANKRD13A, ARL4C, ARG2, PID1, CTDSPL, CDK1, PTGR3, SGO2, TAC1, PRC1, GLP1R, GLRA1, SH3BGRL, GRPEL1, NAV3, MAMLD1, FBLN1, SULT2B1, BAG1, ACP2, TUBB4B, DPYSL3, MGAT4A, FOSL1, SNRNP48, RASD2, CALCA, NECAB2, HCN4, KLF12, FXYD2, SCD, NEBL, BTBD3, NCOA3, DACH2, APC, PRKN, FCN3, PTX3, HMOX1, NOP16, GDPD1, SLC4A8, CHRDL1, RAB39A, GRWD1, CORO2B, LAMC2, TUBB6, KLHL12, FBLN5, CCL22, KCNJ16, SLC2A2, HYKK, SCAI, CALY, BMPR1B, RRS1, CLCF1, CD5, PTPN3, AASS, SMOC2, CHST15, CMSS1, OPRD1, POLD2, BEST3, CHST2, ARSJ, ANKRD50, LYAR, COTL1, NDRG3, HMGA1, PTGES, SERPINE2, C4orf33, GPAM, DUSP5, GNAL, SFRP4, ADRA2C, GLB1L2, IL6, REXO5, FBXL20, C7, HHATL, PABIR3, RCBTB1, PGCKA1, KBTBD3, BCL2L1, MMP10, ANXA5, IL33R, APOD, CTSV, MFAP4, TMEM237, RASGRP1, PBLD, PAQR5, TPX2, ORC6, BPIFC, ATP6V1A, CBLC, SNRPA, DKK3, ABAT, C1QTNF1, CHL1, PIEZO2, THBS2, COBLL1, PDE1A, SLC35D3, DENND2A, VSTM2L, BMAL1, SYNDIG1, RRP9, FGFBP1, LDLRAD3, ENTPD6, ACADSB, CXCL5, PLA1A, EDNRB, SOD3, FSTL4, IL1R1, ACRBP, SERPINB9, VPS11, MPP1

Column: elife-96713-supp2.xlsx-marselli_vs_asplund_deg_merge-gene_symbol
Genes (253): CCL22, MIA2, DPT, MST1R, CRH, IL11, DHFR, KCNJ16, PCDHB15, FGF7, CDK1, LIF, BEST3, ABAT, CCDC86, GPC3, SMOC2, GPAM, CST2, HMOX1, HS6ST2, SLC22A15, PBLD, TMEM158, CDC20, ARSJ, PPFIBP2, MPP1, NCS1, SPIRE1, SFRP1, ACP2, FBLN5, FBXL20, MALL, S100A10, ANKRD50, MAMLD1, NR4A3, PGCKA1, KLHL12, CHST15, FANCI, ATP6V1A, MMP10, GLP1R, BMPR1B, SH3BGRL, ANKRD13A, SOD3, PTX3, ITGA11, CMTM7, SNRPA, IL18R1, MEDAG, SOX6, RASD2, DACH2, RRP9, LAMC2, LPAR1, TRIQK, MRTO4, TNFRSF11A, CTSF, SLC4A8, POLD2, PTTG1IP, HCN4, IL1R2, SERPINB9, CKAP2, NEBL, INPP1, PLA1A, CAPN13, DUSP5, PTGER4, C4orf33, SERPINF1, GCNT4, BPIFC, HMGA1, DIXDC1, FFAR4, ANXA5, COG6, SRGN, GNAL, CHL1, SERPINE2, ACADSB, DPYSL3, GRWD1, GAP43, KAZN, CORO2B, NT5E, GREM2, COBLL1, IAPP, GDPD1, ABI3BP, GLB1L2, CTSV, ARHGAP6, EPHB2, TFCP2L1, APLNR, ZNRF1, FBLN1, ARG2, FJX1, CMSS1, SLC2A2, FST, EDNRB, PTGDS, BCL2L1, RRP12, SCAI, ARL4C, IL33R, FXYD2, CLMP, ADPGK, MFAP4, PPP1R1A, FAM8A1, HSPB6, F10, TUBB4B, C7, PRC1, SIRPA, ACRBP, HYKK, ADRA2C, FSTL4, APOLD1, C1QTNF1, GRPEL1, CHST2, NRG1, DCN, USP43, MGAT4A, CTDSPL, HEXB, TWIST2, AIFM2, IL6, MIS18BP1, SCD, GNG7, DKK3, COTL1, S100A16, NCOA3, PIEZO2, PID1, SLC35D3, ELN, CLCF1, PTGES, KBTBD3, ITGBL1, MAP2K6, VPS11, NAV3, SASS6, CALCA, BAG1, PODN, RACGAP1, SPON1, HHATL, CD5, MYC, CDKN1A, SNRNP48, LDLRAD3, KCNC1, NOP16, SFRP4, NDRG3, SLC38A5, S100A6, SPARCL1, RASGRP1, LAT2, IL1R1, TAC1, TPX2, VSTM2L, FCN3, CXCL5, IL22RA1, APC, NUDT12, INPP5F, FOSL1, TUBB6, RRAGD, FGFBP1, APOD, VASH2, TMEM237, SULT2B1, TBC1D4, AASS, SYNDIG1, IL33, PDE4B, BMX, PTPN3, ORC6, KCNAB2, NECAB2, LYAR, KLF12, NUDT7, ABCC8, ATP4A, DNAJB4, CHRDL1, PDGFRA, RAB3IP, PAQR5, COMMD9, CBLC, BTBD3, GLRA1, RAB39A, BHMT2, RRS1, GAD1, OPRD1, ROR2, RCBTB1, THBS2, SLC34A2, CALY, BMP6, PDE1A, DENND2A, UNC5D, ENTPD6, SH2D2A, COMP, ERICH5, CPXM2

Column: elife-96713-supp2.xlsx-marselli_vs_asplund_deg_merge-ensemblid
Genes (252): DHFR, CCDC86, DPT, HHATL, UNC5D, RASD2, NUDT7, CCL22, LIF, PTPN3, SH3BGRL, ABI3BP, ORC6, PGCKA1, IL1R2, SFRP4, KLHL12, TWIST2, ANKRD50, SASS6, HEXB, CHST2, C1QTNF1, MIS18BP1, NCOA3, SLC22A15, CBLC, NUDT12, F10, MYC, C7, TUBB6, DENND2A, IL22RA1, DIXDC1, CMSS1, IL11, SLC35D3, FAM8A1, PTTG1IP, KCNJ16, GLB1L2, IL6, SCAI, SLC38A5, CHL1, BMP6, FCN3, GLP1R, ADRA2C, BHMT2, SLC2A2, PID1, ACRBP, SULT2B1, CTSV, KLF12, NCS1, IL33R, C4orf33, SLC34A2, NEBL, S100A10, SERPINB9, VASH2, SMOC2, PLA1A, INPP1, SCD, ARG2, EPHB2, SOX6, RRS1, ABAT, TAC1, IAPP, PTX3, FSTL4, BCL2L1, CMTM7, DACH2, TMEM237, GPAM, OPRD1, BPIFC, CRH, VSTM2L, IL18R1, FST, CTSF, ITGA11, ADPGK, FOSL1, MAMLD1, ANXA5, AIFM2, CALY, GRWD1, COMMD9, PPFIBP2, MGAT4A, RRP9, ATP4A, ERICH5, GLRA1, NAV3, CLCF1, CTDSPL, GCNT4, MEDAG, DCN, ELN, PPP1R1A, RRAGD, RAB3IP, SRGN, APOLD1, KAZN, KCNC1, MST1R, SLC4A8, SYNDIG1, COMP, ACP2, PTGDS, GPC3, ENTPD6, PTGES, SNRNP48, NECAB2, HS6ST2, GAD1, THBS2, TBC1D4, SPIRE1, IL33, CKAP2, LDLRAD3, PCDHB15, TFCP2L1, SERPINE2, HMGA1, KCNAB2, SPARCL1, CAPN13, GNG7, TNFRSF11A, DPYSL3, DKK3, ARSJ, FBLN5, CXCL5, GDPD1, LPAR1, IL1R1, PODN, CHRDL1, MAP2K6, SERPINF1, FXYD2, S100A6, GAP43, FANCI, S100A16, LAT2, PAQR5, NRG1, DUSP5, VPS11, ITGBL1, RACGAP1, CDKN1A, RASGRP1, APOD, FBXL20, BMX, MPP1, ROR2, USP43, CALCA, SOD3, MFAP4, CHST15, ARL4C, LYAR, APC, SFRP1, ANKRD13A, PTGER4, LAMC2, TRIQK, CD5, CST2, BTBD3, ATP6V1A, KBTBD3, FFAR4, PRC1, TMEM158, CDC20, ARHGAP6, SH2D2A, BEST3, NR4A3, HCN4, GRPEL1, HSPB6, HMOX1, RRP12, MALL, CORO2B, TUBB4B, FJX1, MMP10, PDGFRA, BMPR1B, FBLN1, CPXM2, BAG1, FGFBP1, NDRG3, EDNRB, COBLL1, CLMP, AASS, FGF7, COG6, PBLD, COTL1, MRTO4, PDE4B, HYKK, GREM2, INPP5F, NT5E, NOP16, ZNRF1, RAB39A, ACADSB, APLNR, CDK1, SIRPA, TPX2, SNRPA, PDE1A, PIEZO2, DNAJB4, SPON1, ABCC8, GNAL, RCBTB1, POLD2

Column: elife-96713-supp2.xlsx-t2d_effector_summary-Gene
Genes (255): C1orf56, CTNS, TP53INP1, ATXN7, MADD, ADD1, CCND2, SNX33, ASCC2, ATP2A3, PLIN2, SCN3A, DGKB, AP3S2, RBM23, CA12, DNAH2, CYP2R1, JADE2, GCK, SLC2A2, NDUFAF6, CRY2, TCF7L2, DGKG, VPS13C, ARL15, MRPS30, NOTCH2, RASGRP1, INS, GLP2R, GNAS, BCL11A, ARAP1, MALSU1, FOXA2, WFS1, BCAR1, SPRY2, KLF14, KCNJ11, SLC30A8, MCCC1, FAM13A, ANGPTL4, RBMS1, SLC7A7, GIPR, NR1D2, NRXN3, PLIN1, ZNF101, PTGFRN, ZBTB46, RCCD1, SLC5A1, FGFBP3, KIF9, C2CD4B, SAXO1, TSPAN8, HORMAD2, JAZF1, RFC5, AGBL2, DNMT3A, ILRUN, DPEP1, THADA, CALCOCO2, AGPAT2, CDKAL1, PPIP5K2, RAB1A, ZFP36L2, CDKN1B, SGCB, HMG20A, HERC1, CDK2AP1, SNAPC4, ANKH, QSER1, SCD5, TMEM150C, PLEKHA1, QPCTL, ZMYND8, ZMIZ1, WSCD2, PLIN4, KDSR, MC4R, LPP, HHEX, HMGA2, HNF4A, CARD9, MAP2K7, APIP, ABCG8, ITGA1, HNF1B, ITGB6, PLCB3, IGF2BP2, IRS2, DNAJB11, CISD2, PDHX, PAM, ITPKA, FBXW7, IRX3, GCKR, INSR, UBE2E2, C2CD4A, ETS1, HMGA1, HNF1A, ABCC8, ABCB9, DPY19L4, FAM221A, NEUROG3, NDUFS4, RSPO3, EYA2, PRC1, SHBG, VEGFA, IRS1, SPRED2, CYB5D2, PELO, ADAMTS9, PDX1, DNLZ, KCNK17, POMC, AQP7, PATJ, CDKN2C, KLHL42, PNPLA3, IDO1, KCNQ1, BMF, ZNF732, TRHR, KSR2, CAGE1, USP3, SLC13A3, RRAGA, CRHR2, LHFPL3, LCORL, TFAP2B, BCL2, MTNR1B, SSR1, RBP4, SGSM2, CMIP, GLIS3, STARD10, FADS1, ANK1, CACNA2D3, IL17REL, FOCAD, MACF1, AOPEP, CAMK1D, GRB14, NUDT3, AGTR2, WDR72, C17orf58, TMBIM1, ZC3H4, PDE8B, POC5, DCUN1D4, MINDY1, NKX6-3, TCF4, ZZEF1, PABPC4, ZNF771, ACVR1C, C12orf43, LPL, SHQ1, PRICKLE2, ACSL1, IGF2BP3, MYC, SLC26A5, PTPN9, HEG1, GPSM1, GLP1R, TLE1, HCN1, CAVIN1, PEPD, RREB1, CEBPB, IGF2, ATE1, SIN3A, PPP4R3A, PROX1, FTO, CPQ, MNX1, SLC12A8, TM6SF2, MOV10L1, APOE, CYTIP, PAX4, ABO, FBXL22, CEP68, KCNJ1, IRX5, PDE3B, SCN4A, PNPLA5, ADCY5, TBC1D4, COBLL1, SLC16A11, PIM3, PCDH17, PPARG, NKX2-2, ZFTRAF1, RNF6, LMNA, STX16, CTNNAL1, ST6GAL1, LTK, DAPK2, FBRSL1, HAUS6, KDM2B, CDK8, GNG4

Column: elife-96713-supp3.xlsx-DEG_80_high_vs_v20low-Unnamed_0
Genes (508): RETREG1, CPB1, EMP3, GPX3, TMEM14A, TOMM7, SEZ6L, RNF128, TPP1, NDRG1, CETN2, FAM53C, MAP3K5, DUSP22, CNIH2, CFL1, CDK5R2, TSPAN3, C2CD4B, TAPBP, CD81, ZBTB20, CELF1, HEPACAM2, G6PC2, PRPF19, SLC39A1, MSN, EIF1AY, HSP90AB1, ACADVL, CLN5, BTG1, PPP1R3C, ATP1A1, TNS3, DIP2C, GABARAPL1, TRIB1, RPS6, MOB1B, TMEM59L, SOD2, AK3, SMCO4, RTN4, RPL3, SELENOS, ETS2, HEXA, PPT1, PRSS2, SMOC1, TIMP1, SOBP, NUCB1, MPC1, CXXC5, MT-ND5, PPL, SLC29A4, TNS1, EXPH5, CPNE3, TGM2, RPS4X, ATP5MK, DSTN, ZBTB4, KCNK3, ATP6V1A, PTPRS, TIMP2, SLC35B1, SLC7A5, COPRS, VAMP8, RPL30, RPS4Y1, ANXA5, ETS1, CD59, NECAB1, LGALS3BP, DDR1, PCSK2, YPEL2, MIDN, KIF5A, HADH, ACTB, RPL27A, CTRB2, SEMA4B, COL27A1, SST, IFI6, QSOX1, USP9Y, SLC25A39, TTR, SYT7, PCYOX1, BOLA3, LAPTM4B, SRP14, NUAK1, SH3BGRL3, SHISA5, MT-CO2, GRN, ABHD3, RPS13, DPP6, ABL1, FOS, ANAPC13, DHRS2, NENF, SEC61B, GRM4, ATP6AP1, SEZ6L2, ARHGEF12, COX7B, CLSTN3, UGDH, APP, KDELR2, ASCL1, HOPX, RPL7A, RPL10A, KLF10, TLCD1, GLCCI1, SDF2L1, CHGB, DUSP5, DNER, UNC5D, SERF2, PAPSS2, GOLM1, PCSK1N, SNRNP70, SARAF, RASD1, ALCAM, MAN2A1, DAP, TALDO1, C17orf58, SLC6A6, COX14, IGFBP5, THBD, SRM, P3H3, MYOM1, TMEM138, TMEM176A, ECE1, MT-CO1, NDUFB2, IQSEC1, CDH1, CIB1, SMARCD3, BMF, MSI2, VWA5A, ATP2A3, PSMB1, CADM1, GADD45G, ELAPOR1, TMEM176B, VWA1, CDIP1, ATP5MJ, CALM3, HLA-B, HSPD1, PSMA3, CAMK2B, SLC22A17, CITED2, HSPA1B, PFKFB2, POLR2L, FUCA1, UCHL1, STXBP1, CLSTN1, MRPL42, PCK1, KCNH2, SOX4, DYRK1A, ATP6V1E1, SRPRA, RPL37, CHURC1, GRIA3, DNAJB9, RPS19, VKORC1, ARLN, EIF5A, MRFAP1, ARCN1, RPL38, RASSF4, ERO1A, CLDN4, PDIA3, COA3, RFX6, UNC5CL, SCGN, PLD3, EPAS1, PTP4A3, TPI1, WSB1, POMP, MGST3, JUN, SEC23B, MANF, PPP1R1A, JUNB, ANXA6, PRSS22, SYNGR4, LMBRD1, C1QL1, SIX3, SPCS1, LITAF, FTL, AMPD2, MRPS23, RHOBTB3, CABP7, CEBPD, GHITM, AMPD3, PEG10, GCNT4, SCAMP1, CMTM6, ATP2C1, NMB, UFM1, LSAMP, PSMD10, DDAH1, PSMB5, SOCS1, ZFP36, PSENEN, CHGA, GNS, MRPL34, SURF4, GPRASP2, MDH2, CST3, VOPP1, HSD17B12, TMEM258, ADAMTSL2, CD151, PAK3, SSR3, REG1A, LDLR, ZSCAN18, PSMA7, HSPA8, ARPC5, PDGFB, HILPDA, NPDC1, EGR1, SPP1, TBC1D22A, GNL1, TNFRSF21, FOSL2, MT-ATP8, FTH1, NKX2-2, RPS7, PBXIP1, TUBB2B, RPL35, MRPL33, PSAP, CDK2AP2, MBOAT7, VGF, NCOR2, PFKP, RHOQ, CDKN1C, HLA-A, SYNPO, ARF4, EDN3, SULF2, LDOC1, ENTPD3, SEMA5A, SLC30A8, ST14, PTPRN2, SMIM30, ANXA7, ANAPC11, NEFM, ATP6V0E1, RAN, RTCB, DEPP1, CTSZ, CTNNA2, SOCS3, VDAC1, TRMT112, HINT1, OBSL1, UQCRQ, SPON2, PFN2, CTSB, DPM2, RPS12, PTPRN, HSPB1, CD200, RIMS2, SLC25A5, ID1, ETFB, PDIA4, WARS1, PPA1, NKX6-1, APLP2, SCN1B, TMEM59, ZFYVE27, STAT3, BHLHE40, DSP, MRPS21, PRSS23, LAMP1, IL20RA, SF3B2, ODC1, DLK1, PSMB3, CSRNP1, PLOD2, DDX3Y, PNRC1, CAPZB, OST4, STMN3, MT-ND3, SIL1, SOX9, GNAS, ADA2, SHISAL1, HLA-E, SNRNP27, VPS29, REG1B, CALY, SERPINA1, MRPL20, DNAJB1, OAT, BACE2, KLHL41, LRP10, ALPK3, ITM2B, RPS25, PPM1K, OSTC, NDUFA3, SRP19, CDC50A, DYNLRB1, NDUFA1, INHBA, ABHD12, GREB1, MLXIPL, ATP5MC1, OCIAD2, SPEN, PCBD1, PIP4K2C, SCG2, TUBA4A, RPS14, RALGDS, PERP, DHRS7, ACTG1, TLE2, CTSD, MAFB, COX6C, MCTP2, RPL10, SCARB2, SGSM3, TRIM9, MDK, PRR13, CCNI, CHD1L, HSPA1A, LRPAP1, BTG2, PCDHB16, FSTL4, PCP4, GAD2, PFN1, RPS2, WNT4, RAB1A, TXN, POMC, RPL31, TMEM163, PHIP, ADM, IGFBP3, ATP5MC3, GADD45B, BCL6, RPL13A, IGFBP4, RGS16, GSN, MDH1, NPC2, TSC22D1, ECEL1, S100A11, AGT, C2CD4A, CELA3A, VMP1, MXI1, RPL32, UQCC5, ACTN1, RPLP1, PTPRF, PAM, ETNK1, CPD, ATP5F1E, ZNF395, NAV1, PLXNB2, BMP5, MBTPS1, PITHD1, RIIAD1, CYCS, FNIP2, MEAF6, IAPP, PBX3, DGCR2, SNRPG, UNC5B, MAN1C1, MT-ND6, COX5A, MORF4L1, ERO1B, CNDP2, C12orf75, TCERG1L, VWDE, TSHZ2, YPEL3, SMPD1, PIM3, ELAVL4, SLC15A4, GCH1, TMX4, VEGFA, ENO2

Column: elife-96713-supp3.xlsx-BetaT2D-DEGAS_upper_vs_lower_20-Gene_symbol
Genes (1796): SUCLA2, ARL4D, DLK1, PCMTD2, ELF3, COX17, TNFRSF21, ISCA2, U2SURP, SNX12, ECE1, VWA1, SDF4, DGCR2, EIF3K, CLINT1, ZMYND11, TMEM176B, COPG1, EIF2AK1, MEAF6, NR0B1, GRAMD2B, WSB1, CTRB1, ALPK3, ATP5ME, NEO1, HSPA1A, HTT, CEP57, ARL4C, SEC11C, RAN, RPL12, RDH11, CERK, GPRC5C, HNRNPC, RNF103, KDF1, PDE3A, PSMD5, CNDP2, BNIP3, NDST1, PIGP, H4C3, SLC35A5, MTCH1, CNOT6, PARN, USP22, APBB3, RRM2B, PKIA, ATP6V1E1, ENTPD3, KCTD3, PTPRS, ARL2, SLC35B1, NKX6-1, NSA2, DNAJC1, HSPA1B, FAR1, SCGN, BLOC1S3, ELAVL4, DNAJC16, RPLP1, HTATIP2, CANT1, TRMT9B, TXNL1, GOT2, SRP14, PER2, UBE2D4, NDUFA1, EXOSC6, PTPN13, GAA, TGM2, FXYD5, MRPS27, RANBP1, CELA3A, APOL6, BMP5, ANAPC16, SFR1, NPDC1, HEPACAM2, ANAPC13, DNAJA1, RFNG, LAPTM4B, RAB14, HSD17B10, SEMA4C, PKD2, UBA1, PPP2R2C, FFAR1, VPS13C, GAMT, PLCH2, ATP5PD, ZNF22, STX3, HLA-C, SDF2L1, CYSTM1, RNASEH1, SDCBP, HLA-B, BRK1, PDIA4, GLO1, ANXA6, RPS19, TENT5C, CAPZA2, ABHD14B, OAZ1, YIPF4, SUMO3, PURA, PCBD1, WDR82, DAP3, SBDS, ATP6AP1, EPB41L3, DPP6, FXYD3, RPL3, ITGB8, SLC39A1, FARSB, EIF4G1, CHGB, RPL32, DYNLL1, S100A11, CMSS1, PDLIM1, APH1A, ENY2, CLIC6, IGBP1, TMEM138, PIP4K2C, RAP1GAP2, TSPAN13, OLFM2, FAM91A1, SLC22A17, NUDT19, CLDN4, SLC7A5, WSCD2, CDKN1C, LRRTM3, EIF4E, H2AZ1, CDV3, NDUFAF8, ATAD3C, PHIP, DPYSL2, GNL1, SEMA6A, TBL1XR1, RPS27, MSL1, NDUFB9, BTG2, CD5, EIF3H, ITM2C, HMOX2, OCIAD2, ARFGEF3, ITGA3, DNAJB11, HMGB1, SREBF1, ST8SIA3, LDLR, TSPAN3, GCG, TCP1, MLXIPL, MAFB, SERF2, CST3, TUSC1, ROBO2, STAT3, VAMP8, TMEM59L, DCUN1D4, SPSB1, ERH, ITPK1, TUBA4A, PCSK1N, PRKAR1B, TSKU, SF3B2, SLC30A8, SETD5, PSMA5, PBXIP1, CDC42BPA, KLF6, GJD2, FOXP2, KLC1, LRP10, TMEM238, DNAJB9, EGR1, NEUROD1, EMC10, PCM1, PPIL1, AHDC1, CRMP1, APP, STK4, AP3M1, METAP2, TUBB2B, SYNGR3, ACTN1, GSN, AKR1B1, TTC8, ATRAID, RBL2, ATP5MK, PNMA8A, SND1, SLC2A3, NDUFA5, HSD17B4, CPNE1, TMEM14A, TDRP, GADD45G, SPC25, PDIA3, MSN, HMGN5, PNISR, METTL25B, TMEM176A, SCAMP1, PPP1R14C, ANXA5, RIIAD1, ATP5MC1, SAFB, RPL39, MIDN, SEC23B, RPN2, LAMC2, RMND5A, SRM, SRPRA, MAPK3, NDUFAF3, SAR1B, COX6B1, RPS4Y1, ELAPOR1, RASGRF1, IP6K1, MTFR1, SHISA5, CHLSN, SDK1, NRDC, SLC29A1, PLA2G4C, MT-ND6, MYOM1, PSME3, KCNK3, HERPUD2, PDPR, MZT2B, QSOX1, MRPS21, APEX1, SYT16, ARFGEF1, DCTD, SLC7A1, CTNNA2, COX5A, RFX6, PIN4, RAB11B, TAF9, PIK3R3, EMC7, TMSB4X, NFKBIZ, PSENEN, TCF4, FKBP11, DPM3, IGSF1, TMEM8B, RNF181, OSBPL10, IMPA2, CHD1L, SCARB2, GRB7, TMX4, MIEF1, BACE2, PPL, NDUFV3, SPEN, RPL30, SATB1, KCNK16, RHOBTB3, UNC5D, STMN2, GADD45B, AGT, POLR2L, SKIC3, FKBP1A, SIX3, RRN3, CASP7, COX8A, SGMS2, VDAC3, NDRG4, PERP, PLPPR2, POMP, CLDN3, IL20RA, ZBTB4, APCDD1L, CALU, YWHAQ, PLK2, OSTF1, BAG2, RPL10, CITED2, AACS, TOB1, UQCRC2, PPID, N4BP2L2, RPL35, CDH1, MT-ATP8, CERS6, IFT74, NRP2, SGSM3, IFI27L1, TMEM258, PLOD3, PDK4, SPRYD4, EFNA1, LTBP3, MCHR1, TCAIM, MATCAP2, DCTN2, FYTTD1, RAB29, JUNB, PHYH, C2orf69, BAG6, IP6K2, ASNSD1, SPP1, NOL3, UQCRQ, CMTM6, ITFG1, RPLP2, SV2A, FNIP2, GMFB, NSMCE1, MGST2, DUSP1, ATP1A1, BEND6, MT-CO2, MANBA, MGST3, IFI6, SDC4, POLR2H, TMEM106B, NUPR1, KCND3, TSC22D1, SLC39A14, UTP18, VGF, ABHD2, PPP1R3B, YIPF5, ATP6V1F, GRPEL1, MLLT10, HINT2, YWHAZ, LUC7L2, TALDO1, STMN3, PSMB2, SSBP1, CHL1, ATP9A, GPRASP2, GRAMD4, KAT6A, TMEM60, IMPACT, CD81, TXNDC12, GALNT2, FSTL4, ZDHHC2, OLFM1, KLF13, ICA1, DR1, SLC25A34, GPX4, YWHAH, OARD1, TLCD1, SUSD4, PRKAR1A, PRDX3, COPS7A, CCNI, PSMB6, MPV17, PCSK2, PFKP, PRKACB, IARS1, RPS25, DIP2C, COX7A2L, REEP3, PSMB7, RNF7, MAPK1IP1L, DNAJB4, CFL2, SHROOM1, OLIG1, RDH14, CD59, RPS19BP1, MT-ND1, SEZ6L2, UBA52, NT5DC3, MANF, CXXC5, C2CD4A, DEPP1, NLRP1, BCAT2, SLC2A2, TRNP1, NUCB2, COA3, TMEM106C, AKT1, GAREM1, SFXN4, TNFAIP3, RPS29, JPT1, RPLP0, CD46, DYNLRB1, VPS29, COX6C, SRP19, ASB9, KCNMA1, HERPUD1, ZNF331, FTL, PSMD13, FARSA, RRP15, TMUB2, MYO6, SH3PXD2A, WNT9A, EDN3, RPL23, CYCS, ZNF688, COMMD7, UFM1, LRRC10B, UBE2F, RALA, EIF4E3, MAN1C1, ST3GAL6, F11R, RAP1A, WARS1, CETN2, GALNT10, UVRAG, SEC61B, CNRIP1, TAX1BP1, TCF3, SPCS1, RPS15A, ATP6V0E1, TAOK1, PSMC3, CCNL1, UBE2J1, CDC50B, GHITM, RNF141, RSU1, QNG1, C2orf76, SEC22B, SNRNP27, GNAS, BMS1, FBL, UBA2, SH3GL2, SLC7A2, ARFGAP3, LYRM7, ORMDL2, HEXA, GM2A, ATP5MG, SYNPO, ETS2, TPI1, SESN1, MTRFR, TRO, PPY, NEURL1, RPL35A, RPS13, FAM76A, IFI27L2, ABRACL, TUBGCP2, POFUT4, AKR7A2, SORL1, UBE2G1, SOX4, C12orf75, SUGT1, PARVB, COX7B, TIMM8B, PGRMC2, MAP2, VWA5A, TRIO, INA, AP1AR, C2CD4B, FBXO22, ANAPC11, VEGFA, JUN, ITGA1, RPS4X, EIPR1, ANXA7, RPS6, NRCAM, MOCS2, GSTO1, HADH, RETREG2, PARL, SMARCA2, UNC5B, HSD17B12, MAP1A, TENM3, GPX2, PFN1, CRTC3, REG1B, LIMCH1, ST14, UQCR11, SNX3, MDH2, ODC1, PITHD1, SNAPC3, DDAH1, CHGA, GABARAPL1, MMGT1, GOLM1, DHRS7, COX14, CALCOCO2, POLR2K, SMPD1, FTH1, ELMO1, GRB2, CNOT7, PPM1H, RGS4, KIF26B, OAT, UBE2QL1, ANP32E, TNFRSF1A, AMPD3, TMEM230, PLEKHB1, NARS1, HYCC2, TIMM50, CUX1, PEG10, ADA2, HMBS, HDAC9, NACA, GCA, SAR1A, RPL6, PAK3, FAM174A, TMEM132D, DDX21, PCP4, SNRPD2, MT-ND3, CLSTN1, KCNJ11, MARCHF7, C17orf58, VWDE, ANTKMT, MOB4, GPD1L, ELAPOR2, GNB5, HSPB1, LNPK, PPP2R2A, TXN, MFF, USP9Y, ARG2, HEXB, PRKRA, FOXK1, OST4, STAM2, C12orf57, MORF4L1, SLC39A6, PSMD11, G6PC2, PLD3, TIMM17B, PSMD14, MDH1, GMPR, USP16, BLOC1S6, MLXIP, GNAZ, LMO2, GMPPB, PPP1R3C, EIF4A2, COPE, ETNK1, TMEM109, RPL27A, RBKS, EP300, IL6ST, SLC4A7, ADCYAP1, TPD52L2, ILF2, MYO1B, PJA2, CSTB, RHOG, SOCS1, UBC, MMP24OS, KIF5B, TSPAN5, GRM4, MTUS1, NISCH, ERLN, SEZ6L, GGCT, CLDN12, C1QBP, CDCP1, SNX7, SDE2, REG1A, STARD4, CRELD2, NPAS2, CAPZB, PPME1, LMCD1, TPP1, RPL19, PRSS23, MACROH2A1, COL27A1, BCKDK, ZSCAN18, SEPTIN7, ATP5F1C, DUSP5, CSNK1D, SOX9, ATP5F1B, DDX1, COPRS, PABPC1, CPB1, CAMK2B, DDOST, ZMAT3, PLBD2, TGFBR3, HDDC2, RPS18, SHB, LRRC61, DAP, IGFBP4, C1D, NDEL1, ZC3H7A, NENF, SLC8A1, AP2M1, ATP5MC3, SLC15A4, TM9SF2, CSRP1, SMARCD3, STMN1, EPAS1, DHRS7B, ZNF503, CTSB, MAFF, KMT2A, TCERG1L, SNRNP70, ZFP36, ADM, AHCYL2, CEBPD, CDIP1, P4HB, DSP, IL13RA1, ACADM, EIF3G, CRYL1, SYT17, JTB, HIGD1A, LINGO2, ARCN1, ULK1, DUSP22, PSAP, RGS16, BEX3, SNRPC, KIAA0513, NMB, TMEM33, RPL38, TMSB10, FYN, VDAC1, GRIA3, SFT2D2, BRWD3, PTDSS1, NOP16, NIPSNAP2, MRPL51, MT-CO1, TAOK3, FOSB, P3H3, ERGIC3, AARS1, CADM1, C1orf122, ATP5MF, CISD2, RGL1, TIMM17A, NDUFS3, CELF1, ACAA2, GREB1, ABL2, CPLX1, FBXO3, PROS1, WSB2, NFIL3, NAT14, RABAC1, ARF3, RTCB, MAP1LC3A, WBP11, SNRPD1, KLF9, PCNP, TRIB1, KCNH2, CAMK2D, MAN1A1, PGM2L1, PSMB5, GRIN2A, COX7C, UNC5CL, MAPKAPK3, CMAS, PSMC5, TMEM63C, SPON2, BMF, PEMT, NDUFA3, ADGRG1, EMC4, PTPRN2, SART3, UBB, ZBTB20, CFAP36, ZNF91, PRRC2A, ZNF706, MSRA, CCSER2, TSHZ2, SLC25A39, PIM2, PFN2, CCT4, SCG2, ABCA1, SKIC8, NDUFC1, DDX24, RAB21, GCH1, BCL7B, KIFC3, PDLIM4, CDK19, NBAS, SLC43A2, MRPL34, FOS, ZNF407, UQCC2, TRAPPC3, NEFM, OTUB1, RARA, SUPT6H, EXPH5, DHRS3, SENP1, ABL1, SF1, SYNGR4, CAPNS1, PTS, CIC, RAC1, BHLHE40, OSTC, ZFAND6, ZNF579, MLLT11, INSM1, MYO3A, KISS1R, ABCC8, HDAC2, CNTN5, PREB, MBNL3, PRMT2, CHMP2A, GRSF1, SMIM30, HDAC1, TMEM14C, SAMD1, SCD, ARPC5, MMRN1, ATP2C1, EIF1AY, NUB1, TMEM163, USP19, FGFR1, PELP1, POLR1C, TNPO2, CFDP1, PAFAH1B1, RHOB, IL17RC, HMGN1, EIF4B, ZNF395, PIM3, DNAJC5, FUCA1, CABP7, FOXP4, KIAA1191, PLEKHA6, NCOR2, TRMT112, PIGS, RPS20, DNAH5, RB1, OGT, CPA1, CCNT1, TMEM245, ARNT, PSMC4, ERO1B, MAN2B2, GTF3A, MAL2, MYO1D, ISL1, AMPD2, PAM, TXNL4A, CHD3, RPL10A, PCLO, SLIRP, APMAP, GRN, ENO1, BROX, PRG4, SMAD9, ARPC1B, CCNG1, SHISAL1, TXLNA, PTPRF, LRPAP1, PPM1A, CDKN2A, ACVR1B, BUB3, GLRX2, ATP2A3, LAMTOR4, MAML1, HDIP1, ECEL1, STX16, MED27, SOCS3, CHTF8, CYB5A, NECAB1, MT-ND4L, C1QL1, CALY, VLDLR, PRSS2, CALCOCO1, NDUFA13, VPS28, CRIP2, ADAMTSL2, HNRNPAB, DLD, PPP1R1A, POMC, MXI1, NSFL1C, SACM1L, ARHGEF12, CHURC1, DCAF13, DAD1, CALM3, CRYZ, YBX1, SYF2, RNF208, RDH10, CCDC6, EVI5, DGUOK, KIF5A, KDM5A, NCAM1, ANP32B, RPS2, LAMTOR1, TPPP3, NDUFS6, NUAK1, SARAF, TSPAN2, PRELID3B, CHN1, PTGS2, VMP1, COL6A1, TFF3, AP2B1, PKD1, SERBP1, BCL2L13, RCOR3, HLA-A, SPRYD3, PCSK1, RALGAPA1, ECPAS, RPL14, KANK1, PSMB3, MAGI1, EI24, PGK1, SLC29A4, LAMTOR2, MED6, MRFAP1, GSTA4, DUT, RBP4, TCEAL9, STEAP3, PRPS1, RBPMS, YPEL2, SIPA1L3, ELMO2, RPL36, ALKBH7, NDUFB3, ELP4, RBBP4, SLC9D1, MMD, TAGLN3, RPS12, ZFYVE27, DNAJB1, MRPS23, NFIA, TNS1, C9orf78, MRPL2, TPT1, CHD7, LMBRD1, THRB, CTSD, STX18, WWC3, SNX27, AKAP12, TZMP1, ATP6V0A1, RPS7, UBL5, TOM1L1, SERPINA1, MDK, ERAL1, TIMM10B, NAP1L5, CMTM4, RPL22, SLC25A5, BSPRY, SLC45A3, CD151, STX1A, SYT11, SNTA1, RXRB, ITGAV, STXBP5, ARID5B, SNRPG, SH3GLB2, NFE2L1, ALDH18A1, MED24, SYT7, SDF2, GNS, ENOPH1, CTNND1, GLCCI1, ASAH1, ITM2B, EEF1A1, C8orf76, SST, DPAGT1, ACADVL, ID1, UCHL1, CD200, CIB1, RYBP, SRP72, SELENOS, MED21, EEF1E1, RRAGD, TMEM64, TAMM41, GLRX5, RPS27L, CTRB2, SLC30A7, NUCB1, NPTXR, CNBP, COX11, PGD, AKR1A1, ABHD3, CFAP97, LDOC1, SH3BGRL3, ATF6, SURF4, EIF3I, S100A6, ARNT2, CBFA2T2, STT3B, KLHL41, PCK1, PRUNE2, PTPRN, COPS2, SOBP, CAP1, RALGDS, BRD2, ZNF652, CLIC1, JKAMP, PSD3, JAK1, COMMD3, SACK1H, RPS27A, ANGPTL4, RAB10, PRKACA, RHOQ, TIMM23, SNX5, RNF6, RASD1, IQSEC1, MACF1, MAP3K5, SLC25A3, RETREG1, LYPLA1, UBE2I, MOGS, MACO1, INHBA, RPS9, RPL34, RAB7A, CAMLG, TTR, SRRT, A1CF, MRPL20, KIDINS220, THYN1, TIMP2, AOPEP, BCAM, HDAC5, BOLA3, CPD, PALLD, P4HA1, IDS, SELENOW, SIL1, RPL4, PEX2, TARS1, GUCY1B1, UQCC5, LAMP1, TSPAN9, PCDH17, ETS1, PDAP1, LSAMP, SERP1, MCTP2, MLIP, MRPL33, PRDX2, ANP32A, PSD, MRPS33, RIMS2, MARK2, PRSS1, AMZ2, NIPSNAP3A, HSP90AB1, PDCD6, PSMA7, FECH, PITPNA, BIRC2, DIPK2A, ASAP1, BCAP31, DDR1, NOL4, EIF5, ALCAM, RBM10, APC, RANBP6, CAB39, QTRT1, FAM171B, PRCP, UGDH, ZC3H11A, MPC1, DGKB, TGFB1, FOXO3, MATCAP1, PLOD2, NEXMIF, CSNK1E, ABHD12, LDHA, ACTR2, CSNK2A1, GMEB2, THBD, ATP6V1A, SMCO4, ARPC2, SCP2, PPA1, INS, CPNE3, PCYOX1, SEC11A, SLC6A6, SLC39A9, PRKAG1, SUN1, FBLN7, PLXNA2, BTG1, UBE2K, CLSTN3, APEX2, ABCC9, CLN5, CHPF, DDX3Y, MT-ND2, KDM5D, TWF2, LSM7, VOPP1, JUND, CDC50A, DPYSL3, RPL31, NDRG1, TMEM41B, GCNT4, CIAO2B, ETV5, TAF9B, CCNY, TUSC2, SSR3, PAPSS2, TBC1D22A, PSME1, IDH1, CDC42EP4, MAST3, CDC42SE2, COXFA4L3, MBOAT7, SNRPN, MAPK13, RPL41, PDGFB, CWF19L2, ZSWIM7, AFDN, GAD2, KDM5C, GNG2, PRSS22, MBTPS2, SCN1B, UBE4A, TBC1D9B, CLPS, NOP10, ELOB, KHNYN, HINT1, SRP9, RPSA, PDIA6, KLF10, MCUR1, ENO2, MT-ND4, RPS14, FRYL, TAPBP, TSSC4, SH3BGRL2, FOXA2, FICD, HOPX, HSPD1, PPT1, UBE2V2, PTP4A3, LRRC8A, TUBG1, ZNF260, PLEKHB2, IDI1, EEF1B2, FBXO30, SPAG7, B3GNT5, TMED10, VPS26B, PTTG1IP, UBFD1, RPS17, TIMP1, TRMU, CHCHD10, NKX2-2, NANS, EMP3, ZNF121, GPX3, SCD5, CCNL2, SDHAF2, AEN, ALDH1A1, NDUFAB1, DNER, VAMP3, MARCHF4, CNIH2, LSM5, UBE2D3, GANAB, PTK2, ATP5PF, RPL37A, RPL18A, ACTG1, PFKFB2, SMDT1, MRPS18B, ACLY, RPL36AL, CALM2, UBL4A, DYRK1A, PDHA1, HDLBP, BTBD10, ATP5F1E, SULF2, TICAM1, SLC17A6, BEX5, SGIP1, POGK, RPL37, UBALD2, BCL6, MARK1, TRPM3, NFATC4, WDFY2, SCFD1, UTRN, ARF4, NUP210, PRKCD, SRD5A1, DGKZ, SEC22C, RPL18, FOSL2, OBSL1, SEC61G, PHPT1, NECAP1, PABPN1, FBXO34, CAPN2, IQGAP1, CAPS, EIF5A, RPS3A, TUG1, PPM1K, ARLN, FKBP5, ELL2, ASCL1, CBR4, RIN2, NECTIN2, RNF4, B4GALT2, FAM53C, NUPR2, DDIT4, H2BC21, COX7A1, TMEM147, TCF25, SH3D19, SNU13, MRPL42, UBE2A, BZW2, RASSF4, FUNDC2, RTL6, ERO1A, SYNE2, TOR1AIP1, LIN7C, ATG13, PRRC1, RNF167, COPS6, NR3C1, SPTSSA, ZNF428, IGFBP3, KIF5C, FANCF, B4GALT3, TRIR, PRR13, EIF5B, GPR107, EPCAM, PFKL, YPEL3, FAM120A, PFDN2, IAPP, CD320, TPM3, NAXE, FAAH2, ERF, HACD2, TMED9, SUGP2, CCT7, PRDX1, GIGYF1, MLF2, PHF8, CCT5, NPTX2, ARMH3, RPL28, CXADR, SIM1, GORASP2, SPTBN1, MRPL50, CCDC92, RPL13A, NDUFB4, SYP, NMRK1, SON, NDUFB7, SAP18, HS6ST3, DTX3, BET1, PGAP4, MOB1B, ABCD3, TSPAN1, HSPA5, GRAMD1A, EIF5A2, CHRAC1, LSR, HSPA8, HLA-E, MBTPS1, ATP5IF1, FOXN2, COMMD10, SEMA4B, SMG9, PAN2, UBA3, RPS3, TXNRD1, SOCS6, CDK2AP2, DSTN, STAU2, BCOR, DDX5, CHCHD2, NTAQ1, SOD2, RPH3AL, IGFBP5, PTPN18, TATDN3, RAB6A, LGMN, RAB1A, DHRS2, SF3B5, SLC8A2, CTSZ, THOC7, ETFB, KRT8, MSI2, SCG3, NDUFB1, COX5B, SLC17A5, PLXNB2, CDH2, GALC, MT-ND5, MXD1, UVSSA, CSRNP1, HIF1A, PCGF5, TAGLN2, WNT4, ETFDH, CREBRF, CDIPT, TMEM59, IL6R, LITAF, CNGA3, PKM, ACADSB, ARL1, AKT2, GMPPA, CDK5R2, FIZ1, ATP6V0D1, SERPINI1, CRABP2, DAZAP1, TM2D3, TCEA2, CNTN4, VKORC1, MAPRE1, RNF128, MAN2A1, SNAP25, C6orf136, RFK, AK4, STRIP1, TLE2, TRIM9, RTN4, NDUFA12, CMTM7, COPS5, ATP5MJ, EIF2S3, NAA20, TLE3, EDEM1, ACAT1, PCDHB16, PSMD10, VCP, STAMBP, SLC37A1, C5orf24, HNRNPH2, SELENOT, NDUFA6, ATP6V1B2, GFM1, PSMA3, PROX1, ACAD9, STXBP1, SYBU, LNPEP, BLVRA, PSMB1, WBP2, SMOC1, TM7SF3, PCYT1A, MLLT6, RIMBP2, TMCC3, SURF1, FITM2, MRPL18, ATP5F1A, RTN3, ARRDC3, RTF2, RPL7A, NDUFB2, SLC38A2, TMEM108, SLC25A14, TOMM7, ST3GAL1, TCTA, PRPF19, METTL5, ZNF451, PNRC1, TMEM51, KRT10, ACTB, EIF1, PDZD8, CDH10, GOSR2, PNMA1, CIBAR1, RPL5, TMCC1, ATF3, TMC4, AK3, HILPDA, KDELR2, RPL7, HIBCH, PAFAH1B2, CD276, THNSL2, ARSA, NF1, DPM2, ANXA11, PA2G4, PMVK, SEMA5A, TNS3, GLIS3, RNF14, PSMD8, AGPAT2, APLP1, RAP1GDS1, SDK2, CCDC28A, CTSF, COA1, NPC2, SOCS2, LGALS3BP, SFTPA1, LMO1, NAV1, DEF8, MPHOSPH6, PPP2R1A, SPCS3, APLP2, RTL8C, AKAP1, GAPDH, ST6GAL1, NECTIN3, MTF1, SELENOF, SMARCA4, USP11, MPP1, SCAMP3, CD14, PBX3, CFL1, PLA2G1B
